Gene lists read by software from the paper's tables and supplementary files (Rummagene). Names were converted to human gene symbols, whatever the organism studied; row order is not kept.

Genes (9): ITGA1, ITGA2, ITGA3, ITGB3, MCAM, MMP9, PDGFB, PLAU, VEGFA
Column: oncotarget-07-81423.nxml--Gene_Symbol
Caption: To gain insight into the molecular mechanisms underlying the tumor suppression of DACT**1**  The effect of DACT1α on gene expression profiles of cancer pathwaysPDGFBVEGFAITGA1ITGA2ITGA3ITGB3MMP9MCAMPLAU

Paper: PMC5348403
